Source: Rummagene, which extracts columns of genes from supplementary tables. Genes are given as human symbols even where the study used another organism, and not in the table's order.

Genes (38): FABP2, PODXL2, PDCD1, SIGLEC1, LTBP2, CXCL10, CLEC14A, CRTAM, CD74, CD48, CHRDL1, TNFRSF8, SLAMF7, OGN, VCAM1, TNFRSF4, CSF1, CD27, CD79B, KLRK1, TNFRSF9, CD160, DLL1, NOTCH3, TNFRSF17, TIGIT, EFEMP1, TNFRSF1B, TNFRSF14, BTN2A1, THBS4, IL18BP, CDH1, FOLR2, JAM2, TIMP1, LAG3, EPHA2
Column: 41467_2025_55911_MOESM1_ESM.pdf-86-Unnamed_0

Genes (34): KAZALD1, LAG3, TNFRSF13B, TNFRSF9, VCAM1, TNFRSF17, PROS1, TNFRSF8, OXT, THBS2, ROR1, OGN, TNFRSF4, TFPI2, LAYN, THBS4, SLAMF7, SCARF2, PDGFRA, LAMA4, PODXL2, S100G, SIGLEC1, TIMP1, TNFRSF1B, TNFRSF14, TGFBR3, PDCD1, TIGIT, JAM2, NOTCH3, TNFRSF21, LTBP2, KLRK1
Column: 41467_2025_55911_MOESM1_ESM.pdf-106-ITGBL1; 41467_2025_55911_MOESM1_ESM.pdf-108-ITGBL1; 41467_2025_55911_MOESM1_ESM.pdf-135-ITGBL1

Genes (24): CKB, CD83, CRIM1, CX3CL1, COL3A1, CD48, COL4A1, CD80, CSF1, AXL, CNTN3, BTN2A1, CD74, CLEC14A, CDH17, CD160, CHRDL1, CD27, CDH1, DCTPP1, CXCL10, CD79B, CRTAM, B3GNT7
Column: 41467_2025_55911_MOESM1_ESM.pdf-109-Unnamed_0

Genes (36): FOLR2, COL3A1, HAVCR2, CD160, COL4A1, CD79B, CD27, CHRDL1, IL18BP, BTN2A1, CX3CL1, CRIM1, CKB, DCTPP1, FABP2, CSF1, CDH1, B3GNT7, CD83, EFEMP1, FAS, FBLN2, DLL1, CD80, AXL, CXCL10, CNTN3, CRTAM, CLEC14A, IGFBP2, CDH17, CD74, CD48, ESAM, IL36R, EPHA2
Column: 41467_2025_55911_MOESM1_ESM.pdf-134-Unnamed_0

Genes (25): CDH1, CD79B, CXCL10, CD80, CD27, CD74, CDH17, CD48, CD83, CD160, CKB, CHRDL1, CRIM1, COL3A1, COL4A1, B3GNT7, AXL, CSF1, CRTAM, BTN2A1, CNTN3, DLL1, CX3CL1, DCTPP1, CLEC14A
Column: 41467_2025_55911_MOESM1_ESM.pdf-136-Unnamed_0; 41467_2025_55911_MOESM1_ESM.pdf-161-Unnamed_0

Paper: PMC11725572
